Gene lists read by software from the paper's tables and supplementary files (Rummagene). Names were converted to human gene symbols, whatever the organism studied; row order is not kept.

Genes (80): MTSS1 KLRD1 AHR IL5RA MCM8 FOS TSC22D3 TIPARP ANTXR2 AGPAT4 NR4A2 KLRF1 EREG PTGS2 KCNJ2 CLC STEAP4 TSPAN2 MPP7 KLF10 TAGLN2 WDR49 ATP2B1 RPGR DNAJB5 UBE2J1 TLR1 PRF1 SLC31A1 IQGAP2 NCAM1 EFHC1 COL10A1 RELL1 TKTL1 DMXL2 IGSF6 SLC31A2 SESN1 C1orf21 ST3GAL6 MYADM MCL1 BCL2L11 ANKRD28 ADGRG1 FAR2 ARHGEF40 CRIP1 ARMC2 HIPK1 EXOC6 RAB11FIP1 ABCA1 GZMB RFX2 AKR1C3 VIM S100A10 IDS TGFBR3 GZMH ANXA1 ACP3 USP28 CFAP45 FFAR2 TAGAP PTPRO DDIT4 TAS2R40 CYTH4 FCRL6 MAN1A1 DUSP1 PPP1R15A CASP5 BHLHE40 MS4A14 SH2D1B
Column: MSB-11-799-s008.xlsx-Sheet1-Unnamed_1
Caption: for HTN were identified at Bonferroni‐corrected P < 0.05 (corrected for 17,318 measured genes) (**Supplementary Dataset S1**)  Supplementary Dataset S1  Click here for additional data file

Genes (655): IL4R MAP3K2 TEAD1 UBR5 GRIN2D BRCA2 UBE2E3 CACNA2D2 SMAD3 CAMK2N2 SATB1 TSSK6 GOLGA3 BAD CASP14 TP53 KAT7 PPARA NCOA6 DDB2 ELK3 AP1G1 CDC37 GOLGA2 DUT ZBED5 MNAT1 CHFR GMFB GTF3C2 PARP1 CMTM4 PRSS23 RPA2 ARHGDIA DDX19B ERCC6 PTPN4 RAD52 HSPA1B GTF2I AFDN PFDN4 SHD SLC9A1 PLCB1 CRADD IDE IGF2R TMEM14A NFYA SIN3A AOC2 ZDHHC3 RGS9 KMT2C NCBP1 WBP11 SPEN MCM3 SENP2 TRAF3IP2 TGFBR2 OGFOD2 MTDH MLH1 DHX9 FXR2 E2F3 IL16 TBL1X CREM SFPQ ARHGEF6 ATP1A1 RNF138 PPARD FLII HNRNPUL1 HTATSF1 IFNAR2 BCL2A1 HNRNPF NMT2 GTF2F1 IMMT HSPA9 MAP3K5 CTSW ANAPC2 TAF13 PRPF6 ZDHHC16 OCRL TJP1 APLP2 PDE10A MRGBP TAF4 ABHD2 ARNT LNPEP NFYC RAN NDE1 KLRD1 CAMK2D PRF1 NFYB DCN ELMO1 ERH PRKCQ TNIP1 DCTN4 CCNH ZFP36 MED19 MAP4K1 MED1 MDC1 XPO5 ILF3 MECP2 NSF MCM3AP POLR2A CD4 SH3GLB1 PTMA PPP1R13B MAD2L1BP PAX6 HOXB9 TNRC6B CBX5 ARHGAP17 CBX8 SP1 IKZF3 PAG1 BMAL1 HNRNPD THAP1 NR1D2 MPG MEF2D GAB3 ITGB7 DCTN6 BANP EIF4G2 MYCBP2 TGFBR3 TP53BP2 BUB1B IRF1 MXD1 EIF4G1 CSNK2A2 WWP2 CCT2 DLST CPD JAKMIP2 AP2B1 SF1 PLK4 BCL2L11 LRRC40 F2R ID2 NFATC1 EMD CCDC126 PRKCI BHLHE40 TTF2 NUDT18 SOX4 STAT3 DUSP10 RPS6KA4 HIPK3 CASP3 PTPRE KLF6 TFCP2 MYBL2 SIT1 SRPK1 MOB4 HIRA XRCC4 MED21 IKZF1 PYGL SF3B3 OGT TCF12 PFKFB2 PECAM1 ARF6 DNMT1 BCL3 CARD8 ATP5F1C TCF7L2 SSRP1 NCALD CYFIP2 FLI1 SSH2 RAPGEF1 NPLOC4 ARIH2 RBBP5 FOXO3 KDM5B GGA3 RBM14 NSD1 STK24 RASSF5 PPP3CA DNMT3B PXN PRKCH PTBP1 PLEKHF2 AP2A2 SUPT16H EXOSC4 MAPK11 POLR2K CDKN2A HSBP1 PLD1 CAST BIRC6 EIF2B5 S100A9 MED14 LRPAP1 SNRK ATF7IP LPGAT1 KPNA3 NF2 TBP PPP1R1B SRRM1 VCP PSMD10 ABL1 CEP55 SMARCA2 ZNF76 CD47 EIF3E KLRG1 HUWE1 NR2F2 FOXG1 SREBF2 TGFB1I1 COPS8 SUMO4 ESRRA MYH9 ST8SIA4 ERN1 KMT2A KCNRG E2F1 CCL5 RUNX3 MACROH2A1 PGR RASL12 CD8A HSPH1 ZNF12 SH3GL2 LIG4 S100A8 NR2C2 PIK3CB PSMC3IP SORL1 CTBP2 NUP153 HMGA1 ZCCHC10 JUNB KPNA6 KDM5A CPEB4 SMURF2 PTPRA PBK EZR HSPA4 HDLBP RABEP1 WT1 XRCC5 WNK1 CDT1 HIP1 SNRNP200 CHST11 ACIN1 CD8B PSEN1 MTA2 MAPK8IP2 SNRPD1 TEP1 STK4 RBBP7 SIRT1 PSMA2 TUBGCP4 PDGFD EIF2AK2 PSAP TAF10 KLRC3 PSMC5 DCPH1 SLIRP PRTN3 CASP10 PPFIA1 ZBTB6 RNF40 PCYT1A CAMK2G TRAF4 TRMT10C POU4F1 SNTA1 MDM4 UBE2D1 LAMTOR5 GOLT1B KRT7 ZNHIT1 CLASP1 PITX2 RBX1 GSK3B INTS3 EVL MAGOH MEF2A MIF RUNX2 RNF125 PACS1 UBE2L3 FASLG RAP1A MRTFB BMPR2 UBN1 GTF3C4 EIF4E NOL3 LCP2 KBTBD2 P2RX7 CDK5RAP2 TGFBRAP1 MED28 GAB2 HAND2 SP4 EIF6 UBE2Z ANTKMT POU2F1 SETDB1 NDC80 COPS7B INPP5D EIF4ENIF1 ERCC3 MCM10 TOPORS KDM1A ASAP1 TENT4B EEF1A1 RPN2 MAP2K2 COPS4 VPS4B GZMH STIM1 TRIM33 CEBPD CST7 EOMES PIK3CG PTPRJ NOS2 MAG SKAP1 CREBBP STK38 SRPK2 RCHY1 NELFCD GYS1 SAFB PTTG1 HSP90AB1 H4C3 SAT1 C3orf62 TSPAN18 ETV6 GRM7 AXIN2 VCL PRKDC SS18 DDX24 PSMA5 IRF7 ZFP36L1 CHMP4B FSCN1 MAP4 TSC1 CHD4 MGMT HSP90B1 PPFIA2 BFSP1 MAP3K10 CEP70 MAP3K4 ALYREF FKBP4 PBX2 STAT5A PRRC2A SART3 MYO6 SH2B3 KIF1B SLAMF7 RPA1 UBTF SH3GL3 HSF2 CCDC85B SMARCD1 TBX21 ETS2 PRDM2 GRIA4 POM121 SMAD6 CPSF3 PYCARD CHD3 TFAP2C KIFAP3 PPP2R2B BCOR HSPA5 SUMO2 IRAK1 NDUFB3 ARRB1 MAP2K4 MED15 UBE2D3 CCND2 ATF2 ZNF423 MAP3K14 JDP2 ATXN2 TNFAIP3 GIT2 CDK5R1 REPS2 HIPK1 TRRAP PPP1CC GZMA UBC STK39 GADD45G HERC3 HLA-E LIN7C PHB1 CUL1 CFLAR PNRC1 KLRK1 RORA VIM FLNB POLA2 ARHGEF7 PDPK1 DCTN1 SP3 PFDN5 ATXN1 TAF1 MAPK8IP1 SH3KBP1 HOXB6 KPNB1 SUB1 SMC1A ST6GALNAC2 IQGAP1 UHRF2 NDRG1 TAF15 TRIO SAP130 FANCD2 SAMD3 CAPZA2 SALL1 HOXB7 ADGRG1 CCNB1 RAD54L2 TMED2 NUP98 GTF2A1 CREB5 DYRK1A DAXX ITPR1 KPNA1 MYO5A WIPI1 ZMYND11 DCLRE1C IRF2 SMARCB1 SUPT5H CNIH1 UBE2W NUTF2 H2AX PSME3 MAPKAPK5 SMARCA4 TPM3 CUX1 PTPN18 IL6R UBE4B SOCS1 PAFAH1B3 SORBS2 CSF1R SOX9 NXF1 USP4 NAP1L1 REL EIF5A HIVEP1 MEF2C NUP214 SYTL2 WDR33 BUB3 CALM2 RUVBL1 CTNNA1 ZFAND6 ERG28 KHDRBS3 NOTCH2 MED31 DCC MRPL13 TP53BP1 NFATC2 ELP1 NME2 PLG TJP2 CMTM6 DNAJA3 ACTA1 TSSK3 SPAG9 PRMT5 TGIF1 CYCS XRCC1 RIPK1 CALCOCO2 WASF2 EIF4EBP1 RNPS1 ZRANB2 PSMD2 DLC1 GPX1 SPSB3 THRAP3 GMEB1 PEA15 ITGB3BP SAA1 PARD6A SSH1 SERPINB9 PSMD11 NUCLEOLIN CPSF7 PUM1 RBL2 NMT1 GZMB ITGA6 EZH2 PCNT SMURF1 HIPK2 CHIC2 RAB11FIP1 PTP4A1 DNMT3A ILK GORASP2 IER3IP1 MTOR PPP1R14A VDAC1 STAMBP LYN EEF2K KDM2A TRAM2 TYRO3 EPS15 TBC1D1
Column: MSB-11-799-s010.xlsx-Sheet1-Supplementary_Data_S4_Key_drivers_for_the_putatively_causal_BP_gene_sets_from_cell_count_adjusted_analysis
Caption: HPRD PPI network (Keshava Prasad et al, 2009) and 131 from the blood BN (**Supplementary Dataset S4**)  Supplementary Dataset S4  Click here for additional data file

Genes (62): MS4A14 SLC31A2 TNFAIP3 TMEM43 ZNF487 PPP1R15A FOS EFHC1 ANTXR2 ABCA1 KLF10 RFX2 SPATA6 VIM PRF1 MYADM TIPARP FAR2 CYTH4 S100A10 ARHGEF40 MAN1A1 RPGR ARMC2 ANXA1 SH2D1B AKR1C3 C1orf21 AGPAT4 TAGLN2 KLRF1 DNAJB5 TSPAN2 RAB11FIP1 DMXL2 EREG ADGRG1 RELL1 GZMB DUSP1 CRIP1 TSC22D3 TAGAP IDS NCAM1 ADAM17 PTPRO CFAP45 BHLHE40 MTSS1 HIPK1 AHR KBTBD7 MINDY1 PIGB EFHC2 NR4A2 MPP7 ATP2B1 WDR49 MCL1 KLF6
Column: MSB-11-799-s009.xlsx-Sheet1-Unnamed_1
Caption: BP‐correlated genes were identified from the analysis that did not adjust for cell types (**Supplementary Dataset S2**)  Supplementary Dataset S2  Click here for additional data file

Paper: PMC4422556
